Paper: PMC12587232 (part 2 of 3)
Source: Rummagene, which extracts columns of genes from supplementary tables. Genes are given as human symbols even where the study used another organism, and not in the table's order.

Column: DOM-27-6894-s001.pdf-7-SORD; DOM-27-6894-s001.pdf-7-SORD_1; DOM-27-6894-s001.pdf-7-SORD_2
Genes (233): SPINT2 TP53 TGM2 TXNDC9 THOP1 CRIPTO TRIM5 STC2 TXNRD1 SPOCK1 THBD TNFRSF11A UXS1 TBCA TNFSF8 THBS4 VMO1 TEK TOR1AIP1 VCAM1 TBCC TACSTD2 WASHC3 TPP1 TXN TNF THY1 TGFBR3 VAMP5 VSTM2L TFPI WFIKKN2 VWA1 UROD ST3GAL1 THSD1 TYMP TEF VGF SPINK4 TNFAIP2 TNFRSF21 SOST SUSD4 TGFBI THPO TSC22D1 TGFB1 TNFRSF1B TIE1 TDRKH TTR TBC1D23 VTI1A VNN1 USP28 TREH TNFSF13 TEX101 TAFA5 TNFRSF4 TNFRSF13C SPAG1 TCL1A SPP1 THTPA TALDO1 SV2A TNFSF13B UPB1 TIMP2 VSIG10L TLR4 TMSB10 TNFRSF13B SULT1A1 TNFRSF10C TMPRSS11D TNFAIP8 STC1 SUMF2 TIMD4 TXNDC5 TSPAN8 WFDC12 TF TSPAN15 SPON1 ST6GAL1 TINAGL1 TNXB VCPKMT TAB2 SPRY2 WFIKKN1 SPRR3 USP8 TNN SPINT1 TNFRSF10A TTF2 STX7 SORT1 TLR3 VAV3 TP53I3 SSC4D TRDMT1 TIMP3 STX4 TPMT TRIM40 TNFRSF12A TGFBR2 TMEM132A SPINK2 STX8 SRP14 TYRO3 TFRC VNN2 TNFRSF8 SUGP1 TFPI2 SPESP1 TIGIT SUSD1 TOP2B TNFRSF19 TARBP2 TRIM25 TIMM10 TLR1 TJAP1 SULT2A1 TPPP3 TYRP1 SPTLC1 VIT TREML2 UBE2L6 TPK1 VSIG2 TNFSF12 VEGFB TG TNFRSF10B TGFA TNR SUSD2 TFF3 SPINK1 SPINK6 VWC2 SPRED2 SPARC TCTN3 TIMP4 WASF3 TMED8 TNFSF11 VSIG10 TFF1 VAT1 TRAF2 TREM2 TIGAR TNFRSF17 WFDC2 TNFRSF14 TNFRSF6B VASN TPSAB1 TRIM58 TRIM21 TPSD1 TFF2 THBS2 TGFB2 UMOD STAT2 STX16 SPARCL1 SSC5D VWF TGOLN2 TST TCN2 VEGFC SPINK5 VSNL1 TMEM25 ULBP2 VWC2L SPINT3 SPINK8 TNFRSF1A TMEM106A TANK TNFSF10 VSIR TXNDC15 UROS TBC1D17 TMPRSS15 TNFRSF11B STK4 UNC5D TIPE2 TSPYL1 SUSD5 TACC3 VASH1 VTCN1 WFDC1 SUOX WASF1 VEGFA STAB2 SWAP70 VAMP8 STXBP1 TWF2 TCN1 SPON2 TSPAN1 TNFSF14 SUMF1 VSTM1 TNC TMPRSS5 VCAN TNFRSF9

Column: DOM-27-6894-s001.pdf-7-SORCS2
Genes (233): UMOD TNFSF8 TEK TGOLN2 UROD TNC THBS4 TNFRSF6B TNFRSF14 TNFRSF19 TF VSTM2L TANK SSC5D WFDC2 TOR1AIP1 SPARC VEGFC TIMM10 WASF1 TGFBI TXNDC9 VAV3 TMSB10 THBD TGM2 TSPAN1 VCAM1 TNFRSF13B TARBP2 TPPP3 VTCN1 TP53 TTF2 TPSD1 TIGIT VAT1 VASH1 TNFSF13B SPINK4 TRIM25 TNFSF10 WFDC12 TIPE2 TSPAN8 VIT TP53I3 TAB2 TNFRSF21 TYRP1 TIMD4 TLR3 THY1 WASF3 TNFRSF10C TSC22D1 VTI1A TST THPO TMED8 TBC1D23 SPRED2 VCPKMT STX16 SPRY2 TPP1 TAFA5 TNR SULT2A1 SUGP1 TBCA VASN TNFRSF9 TXNDC15 TMEM25 SORT1 TMPRSS11D TCL1A TPSAB1 UROS TRIM40 VEGFB TGFBR2 TIE1 WASHC3 TACC3 TNFRSF17 VSIG2 TNFSF13 VCAN STK4 SV2A TNN TACSTD2 TCN1 TNFRSF1B TYRO3 SUMF2 STX7 VWA1 TNFSF11 TGFB1 TMPRSS15 TNFRSF8 TNFSF14 TNFAIP8 CRIPTO STX4 TIMP4 SPAG1 TXNRD1 TLR4 TRIM58 SRP14 TALDO1 VAMP8 TFPI2 TNFRSF11B SPON2 VNN2 STC1 TMPRSS5 TEX101 STAT2 THBS2 TRIM5 TPMT UXS1 TMEM106A SPINT2 TG VGF SPTLC1 TIGAR VEGFA SPINT3 TXN SPOCK1 TEF TBC1D17 SPINK6 THTPA STX8 TMEM132A SPINK1 SPARCL1 TBCC SSC4D TGFA TOP2B TFF3 TDRKH VSNL1 TIMP3 TTR TLR1 TNFRSF4 TNFRSF11A TYMP TNXB SPINT1 UNC5D TJAP1 TRAF2 TNFRSF10A TGFB2 TREH TNFRSF1A TNFRSF10B TNFAIP2 TFPI USP28 TSPAN15 THOP1 ST3GAL1 STXBP1 VAMP5 TNF VSIG10 SUSD1 TFF2 TSPYL1 UPB1 SUSD4 TGFBR3 VSIG10L STC2 ST6GAL1 ULBP2 TREML2 VSTM1 SOST SUSD2 TFF1 SUOX VWC2L SPINK8 TRDMT1 TNFSF12 TRIM21 TREM2 SPP1 WFIKKN1 VSIR VNN1 VMO1 SWAP70 STAB2 TNFRSF12A TIMP2 VWC2 SPINK5 TPK1 WFDC1 TXNDC5 TCN2 SULT1A1 TNFRSF13C SPESP1 TFRC VWF USP8 SPRR3 THSD1 SUMF1 TWF2 SPINK2 SUSD5 TCTN3 TINAGL1 SORD UBE2L6 SPON1

Column: DOM-27-6894-s001.pdf-7-SOST
Genes (233): TXNDC9 TNFSF12 TLR1 SUGP1 TTR VSTM2L TNF TACC3 TNFAIP2 THPO TXN TXNDC15 TFPI TCN2 UROS STX7 TIGIT TNFRSF6B VEGFA ST6GAL1 CRIPTO TGFB2 ST3GAL1 VASH1 VAMP8 SSC5D SWAP70 VEGFC WASF1 TAB2 WIF1 TMPRSS5 TALDO1 SPINT1 TNFRSF13B TNFSF13 VSNL1 SPINT3 WNT9A TNFRSF17 VSIG10 TIMP2 TXNDC5 TGFBI TIMP3 TIPE2 TFRC TREML2 VSTM1 TGOLN2 TMPRSS11D TPK1 TNFRSF8 SUSD2 TTF2 WFIKKN2 THY1 SPINK1 SPRED2 TSPAN15 TRAF2 TPP1 TMEM106A VAV3 TRIM40 UXS1 VNN2 TNFRSF11B TEK VSIR TYRP1 TJAP1 TPSD1 TG TMPRSS15 TGFB1 THBS2 WASF3 SPINK5 TOR1AIP1 SPESP1 TEF VMO1 VNN1 TSPYL1 TNFRSF10C TMED8 VSIG2 STX8 SPARCL1 UNC5D TNFRSF12A TXNRD1 STX16 TNR TCL1A TBCA TNFSF10 VAT1 STAB2 SUSD5 TFPI2 SPAG1 TLR4 VASN TMEM132A THOP1 SPRR3 TST STC1 TIGAR TNFRSF14 VGF SPINK8 TYMP TMSB10 TMEM25 WFDC2 TIE1 SUSD4 TP53I3 TPMT SPINK6 STAT2 SPP1 SPINT2 TDRKH SULT2A1 SPOCK1 VSIG10L VCPKMT TIMM10 TGFBR3 STXBP1 TINAGL1 SRP14 TBC1D17 VAMP5 TAFA5 TRIM5 THBS4 TGFA TFF3 VTI1A TOP2B TWF2 TIMP4 VWF SPINK2 TREM2 VWC2 SPRY2 TARBP2 SPARC TFF2 USP8 WASHC3 TRIM25 ULBP2 SULT1A1 TNFRSF1B TNFRSF13C TNFRSF9 SSC4D TRIM21 SUMF1 SPTLC1 VEGFB THBD WFDC12 TNFSF11 SUOX TRIM58 TSC22D1 TGM2 SPINK4 TCTN3 STX4 THTPA TACSTD2 VWC2L TBCC TNFRSF10B TNFRSF4 TSPAN8 THSD1 TNFRSF21 TEX101 TREH TNFAIP8 TSPAN1 STK4 TFF1 VCAM1 TP53 VCAN VWA1 USP28 TNFSF14 TNC SUSD1 SPON1 VIT STC2 TNFSF8 TANK TNFSF13B TNXB TRDMT1 TNFRSF11A UROD TYRO3 WFDC1 TPSAB1 TLR3 TNFRSF10A TBC1D23 TNFRSF19 TNN TGFBR2 UPB1 TPPP3 UBE2L6 SUMF2 SPON2 TCN1 VTCN1 TF WFIKKN1 TIMD4 TNFRSF1A SV2A UMOD

Column: DOM-27-6894-s001.pdf-8-WIF1; DOM-27-6894-s001.pdf-8-WIF1_1; DOM-27-6894-s001.pdf-8-WIF1_2
Genes (13): YAP1 XRCC4 ZBP1 YOD1 XCL1 WWP2 WNT9A ZPR1 YES1 YJU2 ZP3 ZFYVE19 ZBTB16

Column: DOM-27-6894-s001.pdf-8-WFIKKN2
Genes (14): YJU2 YOD1 YAP1 ZBTB16 WWP2 ZFYVE19 ZP3 XRCC4 WNT9A ZPR1 WIF1 ZBP1 XCL1 YES1

Column: DOM-27-6894-s001.pdf-8-WWP2
Genes (11): YJU2 ZPR1 ZFYVE19 YES1 ZBP1 ZBTB16 YOD1 XCL1 YAP1 ZP3 XRCC4

Column: DOM-27-6894-s001.pdf-9-Unnamed_0
Genes (16): FCRL3 KLB TREML2 CPVL MMP1 C1QTNF9 PAM CTSB GRN KLK11 HLA-DRA SCRG1 TF RAB11FIP3 IGSF9 PBLD

Column: DOM-27-6894-s001.pdf-9-Unnamed_2
Genes (23): FGFBP3 CD2AP LILRB5 LTBP3 SAXO6 ANGPTL7 DDR1 CA9 SSC5D QPCT DHRS4L2 SERPINF2 GALNT3 LPA NPY WFDC1 CPPED1 PLA2G7 ZFYVE19 IL18R1 GGT1 CST5 MANSC4

Column: DOM-27-6894-s001.pdf-9-Unnamed_5
Genes (46): GSTM4 KIR2DL2 ADH4 C2 GRP SEZ6L2 SAXO6 ASAH1 GRN CR1 FGFBP3 ALPP DLL1 OSMR TNFRSF10A LILRB5 TNFRSF1B C1QTNF9 NCR3LG1 PYY IL36R HLA-DRA PGF IFNGR2 SIRPB1 DOLK HGFAC CA14 LTBP3 ANPEP HLA-A HLA-E ACOX1 NPY NID2 CFB GHR FXN CR2 LRRC25 TF NMI ITGA6 C4BPB PFKFB2 CFH

Column: DOM-27-6894-s001.pdf-9-Unnamed_8
Genes (31): CPB2 PEPD CEACAM16 SAT2 AGER ADAMTSL4 TNFSF12 PHYKPL TDRKH CEACAM19 SHBG IL17C ALPP HLA-DRA CALB1 IFNGR2 SIRPB1 ATP6V1G2 MICB AMY2A DRAXIN F7 AMY2B LRRC25 NCR3LG1 CFHR5 IL36R DDR1 TLR3 AMY1A CTSO

Column: DOM-27-6894-s001.pdf-9-Unnamed_11
Genes (24): ACOX1 DAPK2 REN TDRKH MCFD2 CREG1 TNFSF8 AZU1 IL1R2 FKBPL HLA-DRA IDUA LGALS7 IGFBP6 ICAM2 IFI30 C2 DDR1 GHR CST5 SCLY C1QTNF9 MANSC4 CA6

Column: DOM-27-6894-s001.pdf-10-Proteins
Genes (47): FCRL3 TF IL1R2 REN MMP1 CR2 KLK11 NID2 F7 CR1 NADK KLB IL18R1 CFHR5 C1QTNF9 SERPINF2 WFDC1 RNASE4 LILRB5 ADH4 GRN TNFSF8 CTSB SHBG GHR DAPK2 TNFRSF1B FGFBP3 CFB TNFSF12 AMY2B CFH AMY2A AMY1A CA6 SIRPB1 MANSC4 DLL1 PAM CREG1 SAT2 PYY TLR3 IL36R C2 IDUA AGER

Column: DOM-27-6894-s001.pdf-11-Proteins
Genes (88): HLA-A HLA-E ITGA6 KIR2DL2 CPVL CD2AP ASAH1 NCR3LG1 AMY1A SAXO6 TREML2 C2 FCRL3 HGFAC PAM CA14 CEACAM19 VAMP5 TNFRSF10A TRIM40 NADK LILRB5 C1QTNF9 GRP MANSC4 CST5 LTBP3 PFKFB2 SSC5D ACOX1 AGER CALB1 TF SEZ6L2 GHR KLB TNFRSF1B CTSB IFNGR2 ANGPTL7 SERPINF2 IL36R DDR1 WFDC1 PBLD ADH4 LRRC25 ATP6V1G2 SCRG1 CPPED1 GRN IL18R1 DHRS4L2 CFH KLK11 ANPEP ADAMTSL4 CR1 PYY MMP1 CEACAM16 HLA-DRA NMI LPA PGF RAB11FIP3 CR2 OSMR NID2 GSTM4 C4BPB DLL1 CFB SIRPB1 ZFYVE19 GALNT3 NPY GGT1 PLA2G7 FXN FGFBP3 IGSF9 ALPP AMY2B QPCT AMY2A CA9 CFHR5

Column: DOM-27-6894-s001.pdf-12-CPB2
Genes (41): MCFD2 IL36R IL1R2 IGFBP6 TDRKH PHYKPL TLR3 ICAM2 IL17C TNFSF12 DAPK2 MICB IDUA DDR1 IFI30 F7 CREG1 LRRC25 SIRPB1 FKBPL CST5 TNFSF8 SHBG REN LGALS7 GHR CA6 RNASE4 NCR3LG1 ACOX1 IFNGR2 PEPD AZU1 C2 SAT2 CTSO C1QTNF9 MANSC4 HLA-DRA DRAXIN SCLY

Column: DOM-27-6894-s001.pdf-13-MARD
Genes (14): GHR PYY NADK CR2 C2 IL36R TF CR1 DLL1 GRN C1QTNF9 FGFBP3 LILRB5 SIRPB1

Column: DOM-27-6894-s001.pdf-13-MOD
Genes (6): RNASE4 CFHR5 MICB TNFSF12 AMY1A AGER

Column: DOM-27-6894-s001.pdf-13-SAID
Genes (7): TNFSF8 CREG1 DAPK2 CA6 MANSC4 C1QTNF9 GHR

Column: DOM-27-6894-s001.pdf-17-Symbol
Genes (79): PDE1B PDE3A NDUFV3 CALCR NDUFB10 NDUFB11 PDE4D NDUFS1 NDUFA13 TRPV1 NDUFA8 NDUFB6 MT-ND6 NDUFS7 NDUFB1 PTGIR NDUFAB1 PDE6A ADORA2A NDUFV2 NDUFV1 GPD2 NDUFS4 NDUFC2 NDUFA10 DPP4 NDUFAF2 NDUFA9 S1PR2 NDUFB8 CACNA1C SLC5A2 NDUFB4 MT-ND4L ACE MT-ND3 DRD4 NDUFA11 NDUFA12 NDUFC1 NDUFA3 AGTR1 MT-ND1 SLC12A3 NDUFS2 PPARA COXFA4 NDUFAF3 NDUFB9 NDUFB5 PTGS1 MT-ND4 PPARG INSR HTR4 COXFA4L2 MGAM HTR3A ABCC8 HMGCR NDUFAF1 PDE8B VDR NDUFS5 NDUFS8 GLP1R MT-ND2 NDUFS6 NDUFA6 NDUFB3 NDUFA2 AMY2A NDUFB7 NDUFAF4 NDUFA1 KCNJ11 KCNJ8 NDUFS3 PTGS2

Column: DOM-27-6894-s001.pdf-18-PPARG
Genes (80): NDUFC2 MGAM NDUFB5 NDUFA3 NDUFV2 NDUFB7 NDUFAB1 NDUFB2 NDUFS1 NDUFS7 PPIA HTR3B GIPR NDUFB10 NDUFS5 GAA PDE3A NDUFB4 VDR COXFA4 NDUFB3 AMY2A S1PR3 MT-ND2 NDUFA7 NDUFA11 PDE5A ABCC8 GPD2 MT-ND3 NPC1L1 ACE NDUFA10 NDUFS3 NDUFA12 NDUFAF1 MT-ND5 INSR NDUFS4 MT-ND6 GLP1R MGAM2 HMGCR NDUFAF4 NDUFV1 KCNJ11 HTR3D NDUFV3 SLC5A2 NDUFS8 PDE7B NDUFB6 NDUFB1 NDUFS6 NDUFA1 NDUFB8 NDUFC1 ADORA2B COXFA4L2 NDUFA6 PDE4B MT-ND4L NDUFAF2 NDUFA13 NDUFA9 MT-ND1 NDUFAF3 PDE10A DPP4 PDE2A NDUFB9 CACNA1C PPARG NDUFB11 PTGS2 DRD3 NDUFS2 CACNA1S NDUFA5 NDUFA8

Column: DOM-27-6894-s001.pdf-19-NDUFB8
Genes (79): NDUFS8 NDUFB7 NOS1 PDE6H MT-ND6 NDUFA6 NDUFB9 AGTR1 NDUFA9 S1PR4 HTR3C INSR PDE3A MT-ND1 NDUFB1 MT-ND3 NDUFV1 GPD2 PPARA NDUFA3 COXFA4L2 NDUFV3 GLP1R NDUFC2 NDUFA2 NDUFB3 ACE ABCC8 NDUFAF4 NDUFA13 NDUFA1 NDUFS7 PDE6G CHRNB2 NDUFB8 PDE8A MT-ND4L MT-ND4 NDUFC1 NDUFS3 NDUFA7 NDUFS4 NDUFAF2 NDUFB6 NDUFAF3 SLC5A1 NDUFA5 S1PR1 NDUFB5 NDUFS1 MT-ND2 NDUFA12 DRD4 NDUFA11 COXFA4 NDUFB10 NDUFA10 NDUFS5 NDUFS6 NDUFB4 CACNA1D PPARG NDUFS2 DRD3 HMGCR PTGS1 SLC5A2 DPP4 PDE9A PTGS2 MT-ND5 HTR3E NDUFB11 NDUFB2 KCNJ11 CHRNA4 NDUFAB1 NDUFV2 NDUFAF1

Column: DOM-27-6894-s001.pdf-20-CACNA1F
Genes (87): NDUFAF4 PDE7A NDUFS4 NDUFS7 NDUFA1 MT-ND4L NDUFB1 NOS2 NDUFB10 NDUFA2 NDUFA11 NOS3 VDR NPC1L1 NDUFAB1 NDUFB4 GLP1R PDE4A NDUFB2 COXFA4 INSR PTGS2 DRD3 PTGS1 NDUFA10 HTR3A NDUFA3 SLC5A2 HTR3B NDUFA8 NDUFB5 NDUFV2 NDUFS8 NDUFC1 XDH PNLIP CACNA1S MT-ND5 NDUFB11 ABCC8 MGAM NDUFS6 MT-ND1 PPARA PDE1A SI DPP4 NDUFV3 AMY2A MT-ND2 NDUFB3 NDUFS1 NDUFC2 GAA GIPR PDE3B NDUFAF1 NDUFS5 HTR3E NDUFA5 PPARG NDUFA7 AGTR1 NDUFA9 HTR3D CACNA1D NDUFA6 HTR3C NDUFS3 NDUFB7 MT-ND3 NDUFV1 MT-ND6 EDNRB KCNJ11 DRD2 NDUFA12 MT-ND4 SLC12A3 HMGCR PDE6C NDUFA13 DRD4 NDUFB8 NDUFB6 NDUFB9 NDUFAF3

Column: DOM-27-6894-s001.pdf-21-NDUFS8
Genes (83): NDUFB7 NDUFA10 NDUFB5 NDUFA8 HMGCR AGTR1 NDUFS5 EDNRA NDUFS2 NDUFB8 PDE1C S1PR5 KCNJ11 NDUFS6 SI INSR MT-ND1 PDE6D NDUFB6 NDUFAF3 NDUFA6 NDUFAF2 FKBP1A NDUFS7 NDUFS4 PDE4C MT-ND4L NDUFB1 PCSK9 SLC22A12 NDUFV2 NDUFA7 NDUFV1 SLC5A2 MT-ND6 NDUFB3 NDUFAF4 COXFA4L2 NDUFC1 NDUFC2 NR3C2 NDUFAF1 NDUFS8 GLP1R DPP4 PPARG NDUFV3 NDUFA12 NDUFA2 NDUFB11 GAA NDUFB9 COXFA4 NDUFB4 NDUFB2 NDUFA13 ABCC8 GIPR NDUFS1 NDUFA5 NPC1L1 LIPF FAAH MGAM2 MT-ND5 DRD4 HTR4 DRD2 NDUFS3 NDUFB10 PDE6B NDUFA3 CCKAR MT-ND3 NDUFA1 MT-ND4 MGAM GPD2 NDUFA9 NDUFA11 P2RY12 PNLIP CACNA1F

Column: DOM-27-6894-s001.pdf-22-KCNJ11
Genes (90): DRD3 NDUFB7 NDUFA5 NDUFAF2 NDUFA6 SCN2A NDUFB2 NDUFV1 MT-ND6 COXFA4L2 COXFA4 AGTR1 GRIA1 VDR NDUFA2 MGAM NDUFA11 PPARD NDUFS1 NDUFS8 NDUFC2 DRD2 NDUFB11 NDUFB1 NDUFA9 GABRP NDUFS3 NDUFB9 GRIA2 NDUFA7 NDUFB6 ACE ADRB2 NDUFS4 HMGCR NDUFS7 CACNA1D NDUFB3 NDUFA1 MT-ND4 NDUFS2 NDUFB10 CNR1 NDUFAB1 GABRB3 NDUFAF1 NDUFAF4 GPD2 MT-ND4L NDUFA10 SLC5A2 NDUFB8 MT-ND2 CACNA1F GABRA3 GABRA6 NDUFC1 ABCC8 ADRA1A NDUFA13 GRIK4 PPARG NDUFV3 GABRQ NDUFA8 DPP4 ADRA1D NR1H4 NDUFB4 NDUFB5 SCN9A NDUFA3 PTGS2 GABRG3 FFAR1 NDUFA12 NDUFAF3 MT-ND1 NDUFV2 PPARA MT-ND3 SLC12A3 KCNJ11 INSR EDNRB NDUFS5 GLP1R MT-ND5 SCN1A CACNA1C

Column: DOM-27-6894-s001.pdf-23-SERPINC1
Genes (95): NDUFAF3 CA2 NDUFB11 SCN1A NDUFAB1 NDUFB10 NDUFS7 NDUFB6 NDUFA7 NDUFAF2 NDUFS3 NDUFA12 GABRB1 GRIA3 NDUFS4 MT-ND2 NDUFB5 GLP1R VDR ABCC8 NDUFA6 SLC5A1 MGAM PPARA NDUFC1 NDUFB4 NDUFB8 DRD4 SERPINC1 CALCR SCN11A MT-ND5 HMGCR SLC5A2 NDUFB1 GRIK5 NDUFA11 NDUFS2 NDUFA8 ADRB1 COXFA4 NDUFA1 NDUFB7 NDUFA13 SCN10A NDUFS1 NDUFS5 ADRA1B FDFT1 ACE MT-ND3 SCN7A MT-ND1 MGAM2 NDUFA3 GABRA1 GIPR SI DRD2 GABRA2 SLC12A3 GPD2 SCN5A NDUFB2 NDUFC2 NDUFAF1 NDUFB3 MT-ND4L SCN8A MT-ND6 GABRD GRIK3 NDUFAF4 GABRA3 GABRE NDUFV3 GABRA6 NDUFS8 NDUFS6 DPP4 PTGS1 NDUFV1 NDUFA9 GRIK2 COXFA4L2 AMY2A KCNJ11 NDUFA5 GCK GABRA4 NDUFA2 NDUFA10 NDUFB9 INSR PPARG

Column: DOM-27-6894-s001.pdf-24-NDUFS5
Genes (97): PPARG NDUFB11 NDUFC2 NDUFB3 GABRA1 CACNA1F GABRD MT-ND6 GABRA4 VDR GABRA5 GRIK1 NDUFS8 NDUFA1 ADRA1A GIPR NPC1L1 GRIA3 NDUFV2 GABRE MT-ND5 GLP1R NDUFAF2 NDUFA9 NDUFV3 NDUFB10 NDUFS4 NDUFS5 DRD3 NDUFB4 NR3C2 NDUFA2 DRD4 MT-ND2 XDH NDUFB2 MT-ND3 SCN10A MT-ND4 NDUFS3 NDUFB6 SCN4A GABRQ SCN7A NDUFA11 SCN5A NDUFA10 MGAM ADRA1B NDUFB9 NDUFV1 GABRB2 PTGDR NDUFA7 NDUFAF3 DPP4 GABRP NDUFA12 NDUFS6 AMY2A HMGCR GABRG1 NDUFA6 CACNA1C ABCC8 NDUFS7 NDUFA8 ATP4A ACE SLC5A2 NDUFAB1 AGTR1 NDUFB1 SLC12A3 NDUFB7 GRIA1 NDUFC1 NDUFA13 NDUFAF1 NDUFA3 SLC6A4 NDUFS1 SCN9A INSR SCN3A GABRG3 GPD2 MT-ND4L NDUFA5 KCNJ11 MT-ND1 COXFA4L2 COXFA4 GABRG2 NDUFB5 CA4 NDUFS2

Column: DOM-27-6894-s001.pdf-25-SLC5A1
Genes (86): CACNA1S INSR MT-ND5 NDUFA11 GRIK4 GABRA5 NDUFB1 NDUFC1 GRIA2 NDUFA2 NDUFAF4 NDUFAF3 ACE MT-ND4L SCN2A NDUFB4 NDUFB2 CA2 GLP1R GABRB3 NDUFA10 SLC5A2 CA4 NDUFAF2 NDUFA8 NDUFA5 GABRA3 NDUFS1 GABRG3 NDUFB10 NDUFS8 NDUFA7 AGTR1 NDUFB5 NDUFS3 NDUFV1 MGAM2 MT-ND6 NDUFS4 DPP4 NDUFS5 NDUFA13 NDUFAB1 NDUFB3 MT-ND3 DRD2 NDUFV2 SLC18A2 PPARA GABRA2 NDUFA12 CACNA1C CACNA1D NDUFAF1 NDUFS2 HMGCR NDUFB8 COXFA4L2 GABRA4 KCNJ11 PPARG GABRP GAA GPD2 GRIA4 MT-ND1 NDUFA3 SCN10A SCN3A GRIK1 NDUFA9 MT-ND2 NDUFB7 NDUFA1 SCN5A P2RY12 COXFA4 NDUFC2 NDUFB11 MT-ND4 NDUFB6 ABCC8 NDUFS6 GRIK5 NDUFB9 NDUFA6

Column: DOM-27-6894-s001.pdf-26-MT-ND2
Genes (95): COXFA4L2 NDUFS5 SCN2A NDUFB7 NDUFAF2 NDUFB11 MT-ND5 NDUFS1 GAA SCN1A NDUFV3 NDUFS4 NDUFV2 SCN7A GRIK2 NDUFC1 GRIK5 GRIA4 ABCC8 NDUFAF4 NDUFS8 ATP4A FFAR1 NDUFA7 CNR1 SCN11A NDUFA11 NDUFS3 CACNA1S NDUFA5 NDUFAF3 CACNA1D GABRB1 NDUFB9 ADRA1D GABRQ NDUFV1 DRD3 NDUFB2 NDUFB8 SCN9A HMGCR GABRA2 NDUFB6 INSR GIPR GRIK3 SCNN1A GABRG1 PPARA MT-ND3 NDUFAF1 NDUFA3 MT-ND4 DPP4 VDR NDUFA6 GABRG2 NDUFB4 NDUFA1 NDUFA10 SCN4A F10 NDUFA13 GABRB2 NDUFS6 NDUFS2 GABRA5 GPD2 PPARG NDUFB3 NDUFC2 NDUFB10 NDUFA9 GLP1R CA2 NDUFB1 MT-ND2 NDUFS7 KCNJ11 SLC5A2 GRIK4 MT-ND6 NDUFA2 GRIK1 EDNRA GABRB3 SCN8A NDUFB5 ADRB3 NDUFA12 AGTR1 GABRE MT-ND4L COXFA4

Column: DOM-27-6894-s001.pdf-27-MT-ND2
Genes (85): DRD4 MT-ND4 MT-ND6 GRIN2C NDUFA2 NDUFB11 NR3C1 ADRB1 SI NDUFB3 NDUFB4 KCNJ11 PPARD GRIN2A NDUFA9 NDUFA1 NDUFS4 IL1A NDUFB5 NDUFB7 NDUFAB1 ACVR2B COXFA4 NDUFB10 INSR NDUFB1 DGAT1 NDUFB6 NDUFV2 GRIN3B EDNRB MT-ND2 NDUFAF4 NDUFS8 NDUFA5 GRIK2 KCNJ8 MT-ND5 NDUFC2 NDUFA6 CYP17A1 NDUFA8 SLC22A12 NDUFA10 NDUFC1 NDUFA7 NDUFB2 MT-ND3 HSD11B1 CACNA1F MT-ND1 SLC12A1 GPD2 GCK NDUFS2 NDUFA12 NDUFB8 NDUFA13 GABRG2 NDUFB9 NDUFAF1 NDUFA11 NDUFAF3 COXFA4L2 NDUFV3 NDUFAF2 NDUFV1 TLR9 PPARG MT-ND4L CALCR NDUFS7 SLC5A2 SLC5A1 GLP1R PPARA GCGR CNR1 NDUFS3 DPP4 NDUFS1 NDUFA3 CCR2 GRIN3A NDUFS6

Column: DOM-27-6894-s001.pdf-28-MT-ND1
Genes (86): NDUFA11 TRPV1 NDUFA13 COXFA4L2 GCK SIGMAR1 NDUFA7 CYP11A1 ABCC8 NDUFS5 NDUFS7 SIRT1 AMY2A ATP4A INSR GRIN2D NDUFA10 NDUFB11 ACACB NDUFB2 CYP11B2 NDUFB3 SLC10A2 NDUFB9 ACACA NDUFA6 NDUFAF4 NDUFA9 NDUFS1 SLC5A2 SLC12A3 MGAM NDUFV2 GRIN1 VDR NDUFAF1 MT-ND5 NDUFA12 IL1B NDUFC2 MTTP DPP4 GPD2 MT-ND2 NDUFB4 NDUFS6 MT-ND4 NDUFB7 GLP1R NDUFS8 CHRM3 MT-ND3 GCGR NDUFB5 NDUFB1 MT-ND4L GPR119 NDUFV3 MT-ND1 SLC22A12 NDUFB6 NDUFAF2 KCNJ11 NDUFS4 KCNJ8 NDUFA2 MT-ND6 NDUFB8 SCN5A NDUFS3 NDUFS2 NDUFA1 FFAR1 NDUFV1 NDUFC1 COXFA4 NDUFAB1 NR1H4 NDUFAF3 PPARG FGF1 NDUFA5 SCN4A GAA NDUFB10 PPARA

Column: DOM-27-6894-s001.pdf-29-LYN
Genes (82): NDUFB5 NDUFB11 LYN NDUFS3 ACLY PDE4D P4HB PDE5A ACHE NDUFS2 GLP1R MT-ND4L GCGR VDR NDUFB7 NDUFS6 NDUFV1 NDUFA12 NDUFA6 MT-ND2 PDE4C NDUFS7 NDUFA9 NDUFB6 GCK NDUFS8 NDUFB10 NDUFB9 KCNJ11 NDUFB4 MT-ND4 NDUFV3 NDUFAF4 NDUFAF3 NDUFA13 NDUFS5 NDUFC1 NDUFA3 MT-ND6 NDUFA8 COXFA4L2 DPP4 NDUFV2 PPARA NDUFAF1 PTGS1 PPARD TLR7 ABCC8 NDUFA2 GIPR SLC5A2 MT-ND1 NDUFB2 NDUFAB1 NDUFA1 CYP11B1 GPD2 MT-ND5 EDNRA PTGS2 NDUFB1 NDUFA7 NDUFB8 PPARG KLB SLC6A2 NDUFA10 NDUFS4 NLRP3 NDUFC2 SOAT1 MGAM2 ADRB2 PDE4A NDUFAF2 GRIN2B INSR PRKCB GRIN2A NDUFA11 IL1B

Column: DOM-27-6894-s001.pdf-30-NDUFS6
Genes (93): MT-ND5 ABCC8 VKORC1 NFKB2 GABRG3 GLP1R SLC5A1 NDUFB6 NDUFA11 NDUFB1 NDUFA13 PDE4B NDUFA2 NDUFB2 NDUFB8 DRD4 NDUFA1 MT-ND3 KCNJ11 GCK GCGR NDUFB7 SI NDUFA3 PPARG NDUFS7 NDUFS8 CALCR PPARA AGTR1 GPR119 CCR2 ACACB DPP4 NDUFV3 SLC22A6 NDUFB4 NDUFS3 NDUFS1 NDUFAF2 NDUFV1 NDUFC1 COXFA4L2 MT-ND4 GHRHR SLC22A8 GABRA3 NDUFB9 INSR NDUFA7 NDUFA8 NDUFV2 CACNA1D NDUFS6 NDUFS5 NDUFB3 RELA MT-ND1 NPC1L1 SLC5A2 MT-ND4L HSD11B1 FAAH HMGCR NDUFAF4 NDUFAB1 ATP1A2 GABRA2 SIGMAR1 CHRNA7 NDUFA6 COXFA4 PTGS2 KCNJ8 DRD3 SLC6A4 SLC6A3 NDUFA5 NR1H4 MT-ND6 NDUFB5 NDUFAF1 NDUFA12 NDUFAF3 GPD2 NDUFS2 NDUFB10 NDUFA9 NDUFA10 ATP1A3 MT-ND2 NDUFS4 NDUFB11

Column: DOM-27-6894-s001.pdf-31-SLC5A2
Genes (94): ABCC8 CHRM2 NDUFAF3 NDUFAB1 NDUFA10 NDUFAF2 NDUFA1 IL1B ADORA3 NDUFS3 MGAM GABRG3 PPARG ATP4A DPP4 MT-ND5 FFAR1 SLC10A1 NDUFS2 VDR NDUFS4 HSD11B1 ADORA1 NDUFV2 PDE4D ACE ATP1A1 PPIA CACNA1S PPARA PDE5A NDUFB3 P2RY12 ADRB1 NDUFV1 NDUFB4 NDUFA6 GCGR MT-ND6 NDUFS1 GABRG2 HMGCR SLC5A2 NDUFA11 COXFA4L2 MT-ND1 TRPV1 INSR PTGS2 KCNJ11 NDUFV3 NDUFB5 NDUFA13 NDUFA9 PTGS1 MT-ND4 GLP1R MT-ND2 NDUFS5 NDUFB9 NDUFAF4 PPARD NDUFA3 MT-ND3 PTGDR NDUFA12 NDUFB2 CACNA1F GIPR ADORA2B PGR COXFA4 NDUFC1 NDUFB1 GABRA5 GABRA2 NDUFS8 NDUFA5 NDUFS7 NDUFB10 GCK GABRG1 GHSR GPD2 NDUFB6 NDUFB8 PDE4C MT-ND4L NDUFAF1 NDUFS6 SLC22A11 SLC5A1 NDUFB11 GABRA1

Column: DOM-27-6894-s001.pdf-32-GCK
Genes (95): SLC6A3 NDUFAF1 MT-ND6 SLC5A2 NDUFA8 ADRB2 NDUFS4 NDUFS7 NDUFA9 GABRG2 NDUFV2 GABRA5 NDUFB10 CHRM3 SLC12A3 MT-ND1 NDUFA2 NDUFB3 TLR7 GABRA1 GPD2 DPP4 GLP1R SLC12A1 NDUFV3 NFKB1 NDUFA10 INSR NDUFB11 NDUFAF2 NDUFC1 NDUFB8 NDUFB1 ATP1A1 NDUFAF3 GABRG1 NDUFB7 NDUFA3 SLC6A2 MT-ND5 CACNA1C NDUFA7 SLC10A2 ADORA2A NDUFA11 NDUFS2 ATP1A3 NDUFS5 MT-ND4 ABCC8 ESR1 KCNJ11 NDUFS8 AMY2A TRPV1 DRD4 FFAR1 NDUFV1 GABRG3 NDUFA12 GABRA3 ADRB1 HMGCR PTGS2 MT-ND4L VDR SLC5A1 PPARA MT-ND3 DRD2 NDUFS3 COXFA4L2 COXFA4 NDUFS1 TLR9 NDUFC2 FAAH PPARG NDUFB4 NDUFA13 SCN4A NDUFAB1 NDUFB9 GCK MT-ND2 NDUFA5 CNR1 ATP1A4 GCGR NDUFB5 HSD11B1 REN AGTR1 DRD3 CACNA1S

Column: DOM-27-6894-s001.pdf-33-NDUFB10
Genes (82): MT-ND3 MT-ND2 NDUFB4 GABRG1 COXFA4 ACACA ADORA1 GPD2 NDUFA10 PDE4A CACNA1D GCGR SIRT1 NDUFB6 NDUFA2 MT-ND6 NDUFS2 ESR1 NDUFA6 MT-ND4L GABRG2 INSR NDUFS4 NDUFS5 ADORA2B NDUFA1 COXFA4L2 NDUFAF2 DPP4 NDUFA9 NDUFA3 NDUFB8 ADRB2 SCN5A NDUFAF1 NDUFAB1 PTGS2 NDUFAF4 PTGS1 NDUFS3 NDUFS6 ADORA2A NDUFS1 KCNJ11 GABRA5 ADORA3 NDUFB7 NDUFS8 DRD2 CACNA1C NDUFB10 GABRA3 MT-ND5 NDUFC1 NDUFA11 NDUFB3 NDUFB2 MT-ND4 NDUFC2 GABRA1 NDUFA8 NDUFA7 NDUFB5 NDUFV2 ATP1A2 NDUFB1 GLP1R MT-ND1 NDUFS7 NDUFA12 GABRA2 NR3C2 SLC5A2 NDUFAF3 GABRG3 NDUFA13 NR3C1 NDUFV3 NDUFB11 NDUFV1 NDUFA5 NDUFB9

Column: DOM-27-6894-s001.pdf-34-NDUFS4
Genes (12): MT-ND3 NDUFA2 COXFA4 NDUFC1 NDUFB1 NDUFB11 NDUFB4 NDUFS8 NDUFS3 NDUFV1 NDUFB8 NDUFV2

Column: DOM-27-6894-s001.pdf-35-Unnamed_0; DOM-27-6894-s001.pdf-35-Unnamed_2; DOM-27-6894-s001.pdf-35-Unnamed_4; DOM-27-6894-s001.pdf-35-Unnamed_8
Genes (123): AKAP12 ANGPT2 AMBP AKR1C4 ANXA5 ADIPOQ ACTA2 APOC1 ADAM8 AHSG ADH4 AOC3 ALCAM APOH AMY2B ANKMY2 ACRV1 ACVRL1 APOE ACOX1 ADH1B ANXA3 ADGRE5 ANG AHCY ACHE ALDH3A1 ADAM22 AKR7L ADAMTS1 APPL2 ALDH1A1 ANGPTL4 ACY1 AGRN AHNAK2 APOF AP3B1 ANGPTL1 AFAP1 APEX1 APP ANGPTL2 ADA2 AFM ALDH5A1 ACADM ACAN AOC1 ADGRE2 APOD ALPP AMY2A AGT AGXT AHNAK ABHD14B APOBR AGR2 ACAA1 APBB1IP ANGPT1 ADAMTSL5 ADAMTS15 ADAM12 ANXA4 ADAMTS16 AAMDC ADGRD1 ADGRG1 AMOTL2 ACE ACY3 APOA1 APRT ADAM15 ADGRE1 AGER AARSD1 ADA AMFR ACP6 APCS AKT3 ADAMTS8 ADAMTS13 AGRP APOA2 ANKRD54 ANGPTL3 ADAM9 ACYP1 ADD1 ADM A1BG ACP5 AP1G2 AIF1L ADAM23 ADAMTS4 AMN AMIGO2 ACADSB AMY1A ANGPTL7 ADAMTSL4 AIF1 ANXA2 APOL1 AMBN ANXA11 ADAMTSL2 AFP ADGRB3 ANXA10 ABO AMPD3 AREG ACRBP APOM ACP1 ANPEP APOA4

Column: DOM-27-6894-s001.pdf-35-Unnamed_6
Genes (123): ADGRE2 ANXA11 ALCAM AHNAK2 ACADM APEX1 ADGRE1 ANGPTL3 ADAMTSL2 ACRBP AFM AIF1 ANG APOBR APBB1IP ACRV1 ANGPTL1 ADH1B ACOX1 AOC3 ADAMTS15 ANXA3 APOA2 APOM ALDH3A1 AIF1L ABHD14B APRT AHSG ALDH5A1 ANXA4 AMY2B ADAM8 ADGRE5 ADIPOQ ADAMTS8 APOE AGER APCS ACYP1 AMBP AGT AFAP1 ACAA1 ACP5 AGRN ADAMTS1 ACVRL1 APOF AP3B1 ADAMTSL4 AREG ADA2 AP1G2 ADM ANKMY2 ADAMTSL5 APOD AKR1C4 AHNAK ADA AGRP ANXA2 APOC1 ALPP ACP1 APOL1 AFP AKAP12 AAMDC ACAN ANGPT2 ACHE ALDH1A1 AMN ANGPTL7 APOA4 ANXA5 ADGRG1 APOA1 ADAM12 A1BG ACE AHCY AMOTL2 APP AMBN ANGPTL4 APPL2 AGR2 ACADSB ANXA10 AMPD3 AMY2A ADH4 ADGRB3 AOC1 ARFIP1 ANGPTL2 ACY3 ADAMTS13 AKR7L ADD1 ACP6 ADAM23 APOH AARSD1 ADGRD1 ABO ADAM22 AKT3 ACTA2 ACY1 ADAMTS4 AMIGO2 AMY1A ADAM9 ADAM15 AGXT ANGPT1 AMFR ANPEP ADAMTS16

Column: DOM-27-6894-s001.pdf-36-ARFIP1; DOM-27-6894-s001.pdf-36-ARFIP1_1; DOM-27-6894-s001.pdf-36-ARFIP1_3
Genes (125): CA11 C5 BCHE BCR ASRGL1 ATP5IF1 C8B C3 BTD CCDC80 CHLSN BTC ATXN3 C1QTNF6 ASGR2 ATRN CAPG CALCOCO1 C2 ATXN2L CA14 BOC ARHGEF10 ARSA CALCOCO2 ART3 BCL2 CALB1 BMPER CCDC50 CCL14 BCL2L15 CA2 ATP6V1G2 C7 CA1 BACH1 CCL13 ASPSCR1 CCL15 ATXN10 ATRAID BPIFA2 BGLAP ARSB C1RL CAMKK1 CBLN4 CA13 BCAN BMP6 BST1 CA5A C1R CACYBP BLMH B4GALT1 BOLA1 BTN2A1 ASGR1 C1QL2 B4GAT1 CALCA BPIFB1 AXL BLVRB CALCB AZU1 BTN1A1 BTN3A2 CACNB3 BSG ARHGAP25 CA4 C1QA CBS CASP9 C1QTNF5 CANT1 BNIP3L BMP10 C2orf69 CASP1 C9 BPIFB2 CASP7 CCDC134 C1QTNF1 CA12 ARHGAP45 CASP3 C2CD2L CASP8 BAIAP2 ASAH1 C4BPB BAG3 ART5 ASPN CA6 BDNF BRSK2 CAPS CA9 BANK1 CCL11 ARHGEF5 CC2D1A CASP10 ARL2BP C1S B3GNT7 BAMBI ARG1 CA3 ARG2 BST2 ASAH2 CAT ATOX1 CARHSP1 BCAT1 C19orf12 C1QTNF9 BCAM

Column: DOM-27-6894-s001.pdf-36-ARFIP1_2
Genes (125): CACNB3 C1QTNF1 BCL2 CC2D1A CAPG CCDC80 CA3 C1QTNF6 CHLSN BPIFB1 CAMKK1 BOLA1 C5 CALB1 BOC BAMBI ART5 ATOX1 BMP10 C19orf12 BLVRB CALCOCO1 CAPS CA5A C1QTNF5 ART3 ATRAID ATXN10 ARG2 C1QA AXL C8B ASAH2 BST1 CA6 C2CD2L CASP9 BAG3 ATXN2L ASAH1 BST2 B4GALT1 CCDC134 BCAN BTN1A1 CA9 CCL14 BMPER CA12 BNIP3L ASGR1 C9 CACYBP CCL13 C4BPB BCAT1 CARHSP1 BCAM ATP6V1G2 C1QTNF9 CBLN4 AZU1 BTN3A2 CCL11 BAIAP2 ARHGAP25 C1S ATRN BPIFB2 BTC CASP10 CA13 ARSB ASPSCR1 B4GAT1 BPIFA2 C2 BMP6 BTN2A1 BTD ATXN3 C7 ARHGEF5 CAT CASP8 CCL16 CASP7 BCHE BACH1 BSG ARHGEF10 B3GNT7 BCL2L15 ATP5IF1 C2orf69 CALCA ASGR2 CA14 CANT1 C1RL ARG1 CA4 ARL2BP BLMH C3 BRSK2 CA2 CALCOCO2 ARSA C1QL2 CASP3 CBS ARHGAP45 BGLAP BANK1 CASP1 BCR C1R CA11 CCDC50 ASPN CALCB CCL15 CA1 ASRGL1

Column: DOM-27-6894-s001.pdf-36-ARG1
Genes (125): C1QTNF9 CA11 BRSK2 ARL2BP CALCB BCAM BPIFB2 B3GNT7 CAT BPIFB1 BCL2 C1QTNF5 CA5A ARHGEF5 CALB1 ATXN10 C7 CA9 BTN3A2 ATP5IF1 B4GAT1 C2 ART3 C1R C3 CBLN4 BOC ATOX1 CA12 ASPSCR1 CARHSP1 ASGR2 BLMH CCL14 AZU1 CACNB3 ART5 CANT1 BTN2A1 BAG3 C1QTNF6 BCR C1QTNF1 CCL15 C19orf12 ARHGEF10 ASGR1 ASRGL1 C1QL2 C4BPB CCDC50 BNIP3L BTN1A1 BST1 ASAH1 CBS ARSB BLVRB CACYBP ATP6V1G2 BAIAP2 BCL2L15 BANK1 CAPS CHLSN ARSA CA13 ARHGAP25 BTC CASP8 BCAN CASP9 C5 CA6 BDNF ASAH2 ATXN2L CC2D1A ATRAID C8B CASP7 C2orf69 AXL ASPN BTD CALCA BGLAP C1S BCHE ATRN CASP10 C9 CASP1 BSG CCL16 CCDC80 CALCOCO2 BST2 BMP10 BMPER B4GALT1 CA4 C1RL CA14 ATXN3 BOLA1 CA2 CCL13 CCL11 BAMBI BCAT1 CA3 CAPG CASP3 BPIFA2 CALCOCO1 ARHGAP45 ARG2 BACH1 CCDC134 CA1 C2CD2L BMP6 C1QA CAMKK1

Column: DOM-27-6894-s001.pdf-37-CCL16; DOM-27-6894-s001.pdf-37-CCL16_1; DOM-27-6894-s001.pdf-37-CCL16_2
Genes (125): CFH CD207 CCL21 CEACAM19 CDH2 CDC27 CD200 CDH6 CD109 CCL17 CD101 CD200R1 CELSR2 CDH17 CELA3A CEACAM6 CDA CD300LF CD83 CD28 CD84 CCL5 CDHR1 CCL22 CD274 CCL18 CCL7 CD177 CEACAM8 CD40 CEP43 CGREF1 CCL24 CFHR2 CCL4 CD46 CD5 CDH3 CES3 CEBPB CEP20 CEP170 CDH5 CDHR5 CD164L2 CCN5 CD70 CDH15 CFI CCS CCN2 CCL2 CDKN1A CD209 CD248 CFB CD300C CDH1 CD48 CDNF CEACAM20 CD300E CCL19 CD1C CEACAM21 CFHR4 CDSN CDH23 CEP85 CD79B CCL23 CETN3 CD300A CD58 CES1 CDCP1 CD5L CD36 CD86 CFD CD300LG CCN3 CD38 CD244 CGB3 CD55 CD80 CELA2A CD226 CDHR2 CFHR5 CD276 CD7 CD302 CD160 CD22 CD14 CDON CD27 CEACAM5 CEP112 CCN1 CD59 CES2 CCL26 CCN4 CCL8 CD8A CEACAM1 CD6 CD74 CGA CD2AP CCL28 CCL25 CCL20 CD72 CEACAM16 CCL27 CD34 CCL3 CD33 CEMIP2 CD4 CD164

Column: DOM-27-6894-s001.pdf-37-CCL17; DOM-27-6894-s001.pdf-37-CCL17_1
Genes (125): CES2 CDCP1 CDH3 CD207 CEACAM21 CD40 CD84 CCL25 CDH15 CCL19 CD200 CD300E CD2AP CD200R1 CDON CEP112 CD70 CD248 CDNF CD300C CD28 CEACAM16 CD302 CD226 CEMIP2 CEBPB CDH2 CDHR5 CD48 CFHR5 CD109 CD4 CD101 CFHR2 CCN1 CCL27 CCL7 CDHR2 CCL2 CCL3 CD177 CDKN1A CDH17 CDH1 CD58 CD34 CD164 CD80 CD7 CD209 CD6 CD14 CCL26 CD46 CDH5 CD27 CCL18 CELA2A CCL5 CCL4 CCL20 CEP85 CD36 CDC27 CFD CD1C CEACAM20 CCS CCN2 CD300A CD59 CHAC2 CEACAM19 CELA3A CDHR1 CES3 CES1 CD5L CGB3 CD160 CD244 CD79B CD8A CD33 CFB CCN4 CD83 CELSR2 CCL23 CD72 CCL8 CEP43 CETN3 CFHR4 CD22 CD274 CD86 CEP170 CD38 CGA CFH CGREF1 CDH23 CEACAM8 CD276 CEACAM1 CEP20 CD164L2 CCL21 CD74 CCN3 CDH6 CCL28 CD300LG CCL22 CCL24 CCN5 CDA CD55 CD5 CD300LF CEACAM6 CFI CEACAM5 CDSN

Column: DOM-27-6894-s001.pdf-38-CHAC2; DOM-27-6894-s001.pdf-38-CHAC2_1; DOM-27-6894-s001.pdf-38-CHAC2_2
Genes (125): CPE CRELD1 CRHBP CRADD CNDP1 COL15A1 CRH CLPS CRYGD CLGN CST7 COMT CNTN4 CTSB CNTN2 CLEC4G CRIP2 CLUL1 CLIP2 CRACR2A CPOX CLIC5 CHMP6 CLEC7A CSPG4 CIAPIN1 CHRDL2 CLMP CRYZL1 CTBS CPB2 COLEC12 CNPY4 CRISP2 COL18A1 CRIM1 CILP COCH CHL1 COL1A1 CLEC10A COL5A1 CPA4 CSF1 CLEC14A CPVL CTSC CSF2 COMP CTSE CPXM1 CLEC1B CTRB1 CNTNAP2 CSF3 CLEC3B CTSS CNTNAP4 CST6 CLEC12A CHGB CST1 CPM COL9A1 COMMD1 CLEC11A CHIT1 CLEC4M CHMP1A CTSD CSTB CTSF CPA2 CNTN3 COQ7 CRNN CRISP3 CRYM CHGA CPXM2 CST3 CTRC CPPED1 CHCHD10 COL4A1 CREG1 CKAP4 CNP CPQ CRTAM CNTN5 CHAD CKMT1A CLEC1A CLEC5A CWC15 CHI3L1 COL3A1 COL6A3 CSF1R COL24A1 COL28A1 CRELD2 CTSH CTF1 CNTN1 CTSL CSF2RB CPB1 CHCHD6 CR1 CTHRC1 CR2 CTSV CRTAC1 CSF3R CTRL CTSO CLU CLSTN2 COL2A1 CRYBB1 CST5 CPA1 CTSZ
